Gene lists read by software from the paper's tables and supplementary files (Rummagene). Names were converted to human gene symbols, whatever the organism studied; row order is not kept.

Genes (8): TPMT, YAP1, CXCR4, CCR5, PTEN, MAPK1, PPARG, BRCA1
Column: 12859_2020_3439_MOESM1_ESM.docx-13-Dataset
Caption: Our Deep Mutational Scanning (DMS) analyses began with 22 separate experimental datasets from **1**  Additional file 1. Supporting Online Material (SOM) containing additional figures, tables and notes

Paper: PMC7077003
